Paper: PMC9854188
Gene lists read by software from the paper's tables and supplementary files (Rummagene). Names were converted to human gene symbols, whatever the organism studied; row order is not kept.

Column: 12864_2023_9116_MOESM2_ESM.xlsx-Table_S2-Unnamed_5
Caption: 22 to the four other Chinese Mongolian populations (n = 78) (Fig. 1, Table S**10**)  Additional file 2: Table S1. Composite Selection Signals (CSS) results for Wushen vs. other Chinese Mongolian populations. Table S2. Composite Selection Signals (CSS) results for Abaga Black vs. other Chinese Mongolian populations (top 0.1% SNPs threshold). Table S3. Composite Selection Signals (CSS) results for Abaga Black vs. other Chinese Mongolian populations (top 1% SNPs threshold). Table S4. Composite Selection Signals (CSS) results for Iron Hoof vs. other Chinese Mongolian populations (top 0.1% SNPs threshold). Table S5. Composite Selection Signals (CSS) results for Asia vs. American/ Middle Eastern horse. Table S6. Functional annotation table for the genes identified within the selection signals in the comparison Asia vs. American/Middle Eastern horse. Table S7. Composite Selection Signals (CSS) results for Asian vs. European horse. Table S8. Functional annotation table for the genes identified within the selection signals in the comparison Asian versus European horse. Table S9. Genotype frequencies for the top SNP (chr3.35533253, rs68458737) were calculated for a range of global horse breeds. Table S10. Traits, contrasting groups, number of populations and individuals, genotype information (SNPs), known genes for the traits of interest and dataset code
Genes (9): PRKG2 CDH18 HSD17B11 CHST11 SOX14 MTHFD2L ZBTB7C DPF3 NPAS4

Column: 12864_2023_9116_MOESM2_ESM.xlsx-Table_S3-Unnamed_5
Genes (78): CDH8 KCNS3 UTRN SOX14 BMPR1B ITGA1 BACE2 CAPN2 MAPK10 TNKS PAM PDIA4 RAB15 SLC4A4 INTS9 ERC2 CDH12 CHRM3 CD244 ADGRG1 AFG2A MMP16 CRACR2A EML5 CHST11 AGPS WDFY3 SLC25A16 WDR7 MTRF1 GRID2 ZBTB7C TFAM LRP1B CCSER1 ZNF385D DPP6 SGCZ YTHDC1 ADGRV1 LARP1 MIPEP KHDRBS3 ASIP FMN2 SNTG2 CA6 IGSF21 OLA1 SNTB1 RALYL RICTOR CHSY1 DCC UNC13B IWS1 FAM135B VPS13D RORB DNAJB8 SPOCK1 SLCO3A1 PPP1R12B OR3A1 ARMC9 TRAPPC9 ADAMTS17 CDH18 SMARCA2 LIPI EPM2A PTPRD USH2A CDC42BPA CCBE1 OSR1 TXNDC16 HAND2

Column: 12864_2023_9116_MOESM2_ESM.xlsx-TableS6-Table_S6_Functional_annotation_table_for_the_genes_identified_within_the_selection_signals_in_the_comparison_Asia_vs_American_Middle_Eastern_horse
Genes (109): BST2 CAND1 RAB8A HAUS8 YJEFN3 BORCS8 TMEM161A PGPEP1 GDF15 PDE4C LLPH ARMC6 HMGA2 CRTC1 CILP2 JAK3 TPM4 UPF1 GDF1 ANO8 SLC35E1 WIF1 SGCZ INSL3 SLC5A5 DDX49 IL12RB1 CCDC124 CALR3 LPAR2 IRAK3 BABAM1 SLC27A1 MAU2 NWD1 KLF2 DLC1 NCAN KCNN1 CERS1 MYO9B LRRC25 OCEL1 B3GNT3 TMEM221 HAPLN4 EPS15L1 GRIP1 NR2C2AP MSRB3 PGLS ELL USHBP1 KLHL26 CIB3 SLITRK6 FKBP8 MAST3 SUGP1 COMP FCHO1 FAM32A LSM4 UBA52 TMEM59L F2RL3 CRLF1 SSBP4 TSSK6 GTPBP3 TMEM38A NDUFA13 HSH2D TM6SF2 ABHD8 NCAM2 ARRDC2 SMIM7 AP1M1 COLGALT1 PIK3R2 RFXANK PLVAP UNC13A USE1 SUGP2 SIN3B NR2F6 KXD1 MAP1S GATAD2A NXNL1 RAB3A TMBIM4 COPE HELB LEMD3 RPL18A JUND MED26 DDA1 SLC25A42 MRPL34 CHERP MVB12A MPV17L2 HOMER3 ISYNA1 IFI30

Column: 12864_2023_9116_MOESM2_ESM.xlsx-Table_S8-Table_S8_Functional_annotation_table_for_the_genes_identified_within_the_selection_signals_in_the_comparison_Asian_versus_European_horse
Genes (24): CTU2 BANP IL17C SLC7A5 CA5A ZC3H18 ZFPM1 PABPN1L CDT1 CBFA2T3 RNF166 APRT GALNS FBXO31 MVD ZCCHC14 TRAPPC2L CYBA ZNF469 PIEZO1 KLHDC4 JPH3 SNAI3 MAP1LC3B

Column: 12864_2023_Article_9116.nxml--ECA
Caption: acting, we performed CSS for the comparison of the Baicha Iron Hoof (n = **1**)  Genes within selection peaks and flanking regions with functions that may be associated with hoof health were detected in the Baicha Iron Hoof horseCSPG4, PEAK1GUCY1A2EMCNWWP2OPRM1
Genes (7): NFAT5 TERF2 EXPH5 NQO1 HAS3 NOB1 PSMD7
